Paper: PMC8261504 (part 50 of 183)
Source: Rummagene, which extracts columns of genes from supplementary tables. Genes are given as human symbols even where the study used another organism, and not in the table's order.

Column: ADVS-8-2101458-s013.xlsx-S_Table_8_3_GSE21032-Unnamed_98
Caption: Supporting Table 8.3  Click here for additional data file
Genes (914): ABCA1, ABCB10, ABCD3, ABHD16A, ABLIM2, ABLIM3, ACAA1, ACOX1, ACP1, ACVR2B, ADAM10, ADAM15, ADGRE1, ADGRG7, AFAP1L1, AFF3, AHCTF1, AIFM2, AKAP7, AKT1S1, ALDH1A3, ALDH3B1, ALOX5, ALPK3, AMD1, ANGEL1, ANGPT2, ANKMY2, ANKRA2, ANKS1A, ANOS1, ANP32B, ANXA5, AP1S2, AP3D1, AP5M1, APOC3, APOL2, APP, AQP8, ARG1, ARHGAP45, ARHGAP5, ARHGDIG, ARID1B, ARMC6, ARMCX1, ARPC1A, ARX, ASNS, ATAD2, ATAT1, ATP1B1, ATP5F1E, ATP6V1C1, ATRX, AURKA, AVP, BACH1, BACH2, BARD1, BASP1, BCAP29, BCAT1, BCR, BEX3, BLMH, BLVRB, BNIP3, BNIP3L, BPNT2, BRAF, BRAP, BTG1, BTLA, BUB3, BYSL, C1QB, C1QBP, C1R, C1S, C1orf115, C1orf122, C2, CA8, CALM2, CAMK4, CAPRIN1, CAST, CAT, CCAR1, CCBE1, CCDC59, CCDC68, CCL20, CCT4, CCT5, CD19, CD1D, CD300E, CD36, CD40LG, CD46, CD48, CD5, CD52, CD59, CD74, CDC23, CDC42SE2, CDH1, CDIN1, CDK17, CDK2, CDK2AP1, CDK7, CDKN1A, CDKN1B, CDKN1C, CDKN2A, CEMIP, CENPA, CENPQ, CEP83, CERK, CERS6, CFB, CFI, CFLAR, CHAD, CHCT1, CHEK2, CHRNB1, CINP, CIP2A, CISH, CKLF, CKMT1A, CKMT2, CKS1B, CLDN1, CLDN11, CLDN19, CLDN23, CLDN5, CLEC3B, CLIC2, CLPP, CLPTM1L, CMIP, CMKLR2, CNKSR2, COL12A1, COL3A1, COL6A1, CORO2B, COX15, COX4I1, COX4I2, COX5A, COX5B, COX6C, COX7A2, COX7B, COX7C, COX8A, CPA4, CPLX2, CPSF2, CRAT, CRCT1, CREB1, CREB3L4, CREG1, CSK, CSRP1, CTH, CTNNA2, CTSF, CTSK, CUBN, CUL1, CUL7, CX3CL1, CXADR, CXCL16, CXCL8, CXCR4, CYBB, CYLD, CYP2E1, CYP4F2, DAO, DAP3, DAXX, DCTN5, DCTN6, DDB2, DDX60, DEFB1, DGKI, DHFR, DIP2C, DIS3, DLC1, DMTN, DNAJA2, DNAJC6, DNALI1, DNM1, DOCK9, DOK3, DOLK, DPY19L1, DUSP5, DXO, DYNLL1, EBF3, ECH1, EGLN1, EHD4, EHF, EIF2AK2, EIF2S1, EIF2S3, EIF4G3, ELAC2, ELAVL1, ELK3, ELL, ELL2, ELMO2, ELOVL1, EMB, EMP1, ENO2, ENTPD6, ENTREP1, EPB41L2, EPHA2, EPHB1, EPS8, ERCC6L, EVL, EXOSC9, EXTL3, FAM120A, FAM174B, FAS, FBXO32, FCRLA, FDCSP, FDX1, FES, FGD6, FGF13, FGF18, FGFR2, FGL2, FHL1, FN1, FOS, FOXC1, FOXF1, FPR1, FRAT2, FTH1, FURIN, FUT7, GABARAP, GABARAPL1, GAPDH, GART, GATC, GDAP1, GDI2, GGT1, GID8, GINS1, GLG1, GLUD1, GM2A, GNAQ, GNB1, GNG2, GNG7, GNG8, GOLT1A, GPR174, GPX1, GRB7, GRIN2A, GRIN2B, GSDMD, GSTT1, GTF2H4, H1-0, H2AC6, H2AZ1, H3C1, H3C3, HACD2, HAT1, HBEGF, HBS1L, HCRT, HDAC1, HEBP1, HELLS, HES1, HES5, HEY1, HILPDA, HK1, HLA-DPA1, HLA-DQA1, HMBOX1, HMGA1, HMGN2, HMGN3, HMMR, HNF4A, HNMT, HNRNPH1, HNRNPU, HOOK1, HOPX, HOXB3, HOXB5, HOXC5, HP, HPGDS, HPSE, HR, HRAS, HRK, HSP90AA1, HSPA1B, HSPA4, HTR1B, HTR2A, ID2, IDH1, IDH3A, IFI6, IFNA4, IFNAR1, IGF2BP3, IGFBP1, IGFBP3, IGFBP5, IL11, IL15, IL1R1, IL24, IL36A, IL36R, IL6, INCENP, ING2, INKA2, INPP4B, INPP5B, INTS5, IRX5, ISCU, ISG15, ITGA2, ITGB7, ITGB8, ITPR2, ITPR3, IVNS1ABP, JAG2, JUN, KANK1, KBTBD11, KCNAB3, KCNE4, KCNJ12, KCNK1, KCNK17, KCNK5, KCNQ3, KCNV2, KDM5C, KIAA0513, KIAA2013, KIDINS220, KIR2DL5A, KLF16, KLK6, KMT2E, KNG1, KPNB1, KRT19, KSR1, L3MBTL2, LAMB3, LAMP1, LATS1, LDB3, LEP, LGALS1, LGALS14, LHFPL6, LILRA3, LILRB3, LIN37, LIN7A, LINS1, LLPH, LMNA, LMNB1, LMO4, LNX1, LPIN3, LRPAP1, LRPPRC, LRRC4, LRRC42, LRRFIP1, LRRTM2, LRTOMT, LTB, LY86, LY96, LYN, LYPLA2, MAB21L1, MACROD2, MAD1L1, MAF, MAF1, MAFF, MAGEA3, MAN2A1, MAP3K1, MAP3K4, MAP4K1, MAPK1, MAPK3, MAPK7, MAPK8, MAPK8IP2, MAPKAPK2, MARCO, MBNL1, MBOAT2, MC4R, MC5R, MCM2, MCM6, MCOLN2, MEAK7, MED14, MED7, MEIS1, MEOX2, METAP2, MIF, MITF, MLANA, MLLT3, MMP2, MMP3, MMS22L, MNDA, MPI, MRC1, MREG, MRPL27, MS4A1, MSRB1, MTDH, MTHFSD, MTREX, MTUS1, MUTYH, MX1, MYCN, MYD88, MYDGF, MYL9, MYLIP, MYOF, N4BP1, NAGLU, NAP1L5, NAPA, NARF, NARS1, NAT1, NAT2, NCAPG, NCEH1, NDP, NDST2, NDUFB11, NDUFB2, NDUFS2, NDUFS3, NECTIN2, NEFM, NEK1, NIP7, NIPSNAP2, NLK, NLN, NMRK1, NOCT, NOD1, NOLC1, NOTUM, NPDC1, NPNT, NPY, NR4A1, NRCAM, NREP, NSG1, NT5E, NUDT21, NUMA1, NUP133, NUSAP1, OAZ1, OPTN, OR2A1, OR9I1, ORMDL1, OSBPL1A, OSMR, OTUD1, OTUD4, OVGP1, OVOL2, P2RX4, P2RY10, P4HB, PACC1, PAIP2, PALMD, PAM, PCDH1, PCDH11Y, PCDHA13, PCYT1A, PDCD1LG2, PDCD2, PDE6H, PDK1, PDLIM1, PDZD4, PDZK1IP1, PEBP1, PELI1, PER3, PFKFB3, PFKL, PGAP2, PHACTR1, PHGDH, PHLDA2, PI3, PIAS4, PIGM, PIK3CD, PIK3R3, PIM3, PIMREG, PIP5K1A, PKD2, PKIA, PKN2, PLA2G4A, PLAC8, PLAUR, PLCL1, PLD3, PLEK, PLOD2, PLPP3, PLPPR3, PLSCR3, PMAIP1, PMM2, PMP22, PNISR, POLD3, POLE, POLR2F, PON1, POP1, POSTN, POU3F1, PPAN, PPARD, PPM1B, PPM1E, PPP1R11, PPP2R2B, PRAP1, PRKAB1, PRKACA, PRKAR2A, PRKAR2B, PRKRA, PROM1, PROM2, PRR4, PRRT2, PRRX1, PRSS22, PRSS23, PSD3, PSMA2, PSMA3, PSMB3, PSMB5, PSMD11, PSMD4, PSTPIP1, PTBP3, PTGDR2, PTGDS, PTPN1, PTPN6, PTPRJ, PTPRN2, PXN, RAB21, RAB33A, RABGGTB, RAC1, RAD51AP1, RAD52, RAF1, RAG1, RAI2, RALGDS, RALGPS2, RANBP2, RAP1GAP2, RAPGEF3, RARRES1, RASGEF1C, RBP1, RBP4, RBSN, RBX1, RCAN2, RCHY1, RDH10, RDH11, RELA, RFC1, RFC5, RHOF, RIOX2, RITA1, RNASEH2A, RNASEL, RND3, RNF138, RNF149, RNF24, RNF39, RO60, RPA1, RPL26L1, RPL27A, RPL35A, RPL39, RPL8, RPS12, RPS15, RPS25, RPS27A, RPS9, RPTOR, RRAS2, RRM1, RSF1, RTCA, RTRAF, RXYLT1, RYR1, RYR3, S100A2, S100A7, S100A8, SAA4, SAP30L, SAR1A, SARAF, SART1, SASH1, SCFD1, SDC4, SEC23B, SEC24C, SELE, SELENOP, SEMA5A, SEMA6D, SERPINB6, SERPINC1, SET, SETBP1, SETD1B, SFN, SFPQ, SGMS1, SH3BP1, SH3BP2, SH3GL3, SHCBP1, SHD, SIGLEC1, SIX2, SKAP2, SLBP, SLC12A8, SLC22A7, SLC24A1, SLC25A17, SLC25A36, SLC26A7, SLC27A1, SLC2A4, SLC39A14, SLC44A5, SLC46A3, SLC6A5, SLC6A8, SLC7A5, SMARCA1, SMARCA5, SMARCAD1, SMC2, SMG1, SMIM5, SMPD1, SMR3B, SNAPC4, SNRPB2, SNRPD3, SNX2, SOX2, SOX5, SPACA9, SPARC, SPC25, SPDL1, SPG7, SPHK1, SPINDOC, SPINT2, SPNS2, SPOCK2, SPR, SPRR1A, SREK1, SRMS, SRPX2, SRSF1, SRSF2, SRSF7, ST14, ST6GALNAC4, STAP1, STAT5B, STK11, STMN1, STPG1, STT3A, SULT1A4, SULT1B1, SUPT20H, SVIL, SYDE2, SYNPO, SYT4, TAF9B, TALDO1, TAP1, TBC1D15, TBC1D4, TCEA1, TCEAL8, TCF7L1, TCTN3, TDRKH, TEKT5, TENM4, TESC, TEX22, TGFA, TGFB1I1, TGFBI, TGIF2, TGS1, THBS1, THBS2, TIAL1, TIPARP, TIPIN, TJP3, TK1, TK2, TLK1, TM4SF1, TMEM109, TMEM248, TMEM255A, TMEM87B, TMEM97, TMPO, TNFAIP6, TNFRSF25, TNFRSF8, TNPO1, TOGARAM1, TOM1L1, TP53I13, TPP1, TPSB2, TRAF2, TRIB1, TRIP12, TRMU, TRPC1, TRPS1, TSC1, TSC2, TSC22D3, TSSK6, TTC3, TTC38, TTC39A, TTC39C, TUBA1C, TUBA3E, TUBB, TULP4, TUSC3, TWF1, TXNDC9, TXNL1, TXNL4A, TYRO3, UBE2C, UBE2D3, UBE2M, UBE2S, UBQLN4, UBXN1, UCP3, UGT8, ULBP2, UNC119, UNC50, UPK1B, USP15, USP16, USP3, USP37, UTY, VASH2, VAV1, VCX, VIM, VKORC1L1, VLDLR, VPS13A, VPS37A, VTA1, WDR4, WNT5A, WNT8B, XPO6, XRCC5, XYLB, YAF2, YRDC, YWHAB, ZBTB42, ZBTB46, ZC3H12C, ZC3HAV1, ZFAND5, ZFHX3, ZFP36, ZFP36L2, ZFR2, ZFY, ZIC5, ZIM2, ZMAT5, ZNF18, ZNF20, ZNF365, ZNF436, ZNF536, ZNF585A, ZNF592, ZNF609, ZNF7, ZNF768, ZNG1B, ZNHIT1, ZPBP, ZYX

Column: ADVS-8-2101458-s013.xlsx-S_Table_8_3_GSE21032-Unnamed_99
Caption: Supporting Table 8.3  Click here for additional data file
Genes (888): AAK1, ABCA6, ABHD3, ABRAXAS1, ABTB3, ACAA2, ACAD9, ACADM, ACAP2, ACOT7, ACSF2, ACSL1, ACSL4, ACSM1, ACTA2, ACTB, ACTN1, ACTR2, ADARB1, ADD1, ADGRG3, ADM, AGR2, AGTR1, AIMP2, AKAP12, AKAP5, ALAD, ALCAM, ALDH1A3, ALG13, AMDHD1, AMN, ANGEL2, ANKH, ANKHD1, ANKRD13D, ANKRD17, ANKRD49, ANOS1, ANP32E, ANTXR2, AP1S2, AP2A2, AP2S1, AP4S1, AP5S1, APC, APH1A, APOA2, APOO, APRT, ARFRP1, ARHGAP18, ARHGAP19, ARHGAP4, ARHGEF9, ASNS, ASPH, ATF1, ATF3, ATL2, ATM, ATOX1, ATP1A3, ATP2C1, ATP5PB, ATP6V0A1, ATP6V1G1, ATP6V1H, AURKA, AVPR1A, AVPR2, AXIN2, B2M, B3GNT6, B4GALT6, BAD, BCAR1, BCAS2, BCL2, BEST1, BHLHE40, BIRC5, BLK, BMS1, BNC2, BUB1, C11orf96, C1QA, C1QC, C3orf38, C3orf80, CADM1, CALY, CAND2, CANX, CAPN2, CAPS, CARD11, CASK, CASP1, CASP4, CASP8, CASP9, CAST, CAT, CBX5, CCDC112, CCDC171, CCDC32, CCDC42, CCDC6, CCL7, CCN2, CCN4, CCN5, CCN6, CCND2, CCNG1, CCNI, CCNYL1, CCT3, CCT5, CD14, CD180, CD207, CD302, CD58, CD83, CDC42BPA, CDC50B, CDCA8, CDH3, CDK12, CDK2AP2, CDKL5, CDKN2C, CECR2, CEL, CEMIP2, CENPE, CENPU, CERS6, CETN3, CGGBP1, CGNL1, CHRNA7, CHST1, CIART, CITED2, CKAP2L, CLASP1, CLDN1, CLDN6, CLDN7, CLEC2D, CLOCK, CLU, CLVS1, CMA1, CMPK2, CMSS1, CNOT4, COL1A2, COL21A1, COL3A1, COL4A5, COPE, COX5B, COX6A1, CPNE1, CPOX, CREB3L1, CREB5, CREBBP, CRIM1, CRK, CRYAB, CSF2, CSK, CSRNP3, CST7, CSTF1, CTC1, CTNND1, CTSF, CTSL, CUL4B, CXADR, CXCL1, CXCL10, CXCL9, CYB561, CYBA, CYP1B1, CYP2C9, CYP4V2, CYP7B1, DACT2, DAG1, DAP3, DAPK1, DCAF16, DDX24, DDX27, DDX5, DDX52, DENND5A, DENR, DERL2, DGUOK, DHRS2, DHX57, DIAPH3, DLC1, DLGAP5, DNAJB1, DNAJC3, DNMT1, DNMT3A, DNPH1, DNTT, DSG3, DUT, DVL3, DYNC1I2, DYNLL2, DYRK1A, DYRK2, E2F3, E2F7, EDEM1, EED, EGFR, EGLN2, EGR2, EIF2AK2, EIF2B3, ELOC, ELOF1, ELOVL4, EMC7, EMP1, ENC1, ENPP2, ENTPD5, EP300, EPAS1, EPC2, EPHB1, ERAP1, EREG, ERF, ESRP1, ESRRA, ETF1, ETNPPL, ETS2, EVA1B, EVX2, EXOC5, EXTL3, EZH2, FABP1, FADD, FADS1, FAM217A, FAM229B, FAM86B1, FANCG, FANCI, FASTKD1, FCGR2A, FCGR2B, FEM1B, FGD3, FGF23, FGFBP1, FGL2, FGR, FHL2, FIGNL1, FLVCR2, FN1, FOS, FOXA3, FOXO1, FPR2, FSCN2, FXYD6, FXYD7, G3BP2, GAB2, GABRD, GADD45A, GADD45B, GALNT9, GAS2, GBP7, GCH1, GDF15, GDI1, GFRA1, GINS2, GKAP1, GLUD1, GM2A, GMFG, GNAT1, GNB2, GNL3L, GNRH1, GOT2, GP2, GPR137B, GPRIN2, GPX3, GRB10, GRIN2B, GRM5, GRN, GZF1, H2AC4, H2AC8, H2AZ1, H2BC9, H3C4, H3C6, H4C3, HAS2, HAUS5, HCCS, HCRTR1, HDAC2, HECTD3, HIPK3, HIRIP3, HK2, HMGA1, HMGN4, HMMR, HOXD10, HPN, HSH2D, HSP90B1, HSPE1, HSPG2, HSPH1, HTR1D, HTR2B, HTR3A, ID1, IFNA16, IFNA5, IFNAR2, IFNB1, IFRD1, IGF1R, IGF2BP2, IGSF1, IL13RA1, IL15, IL1R1, IL1R2, IL2RG, INHA, INHBE, INMT, INPP5K, INSIG2, INTS8, ISCA2, ITFG1, ITGA2B, ITGA4, ITGAL, ITGAV, ITGB4, ITGBL1, ITM2A, ITPR1, JAGN1, JAK3, JPH3, JUN, KAZN, KCNH7, KCNJ15, KCNK2, KCNN3, KCNT2, KDELR3, KIF22, KIF23, KLF1, KLF10, KLF9, KLHL18, KLHL24, KLHL34, KLHL35, KRT13, KRT23, LAMA4, LAMC3, LARP7, LDOC1, LGALS16, LGALS4, LGR6, LIG3, LMAN1, LOXL3, LRATD2, LRP3, LRRC56, LRRFIP1, LTB, LTC4S, LY96, MAD1L1, MAEA, MAGEB2, MAGEC2, MALT1, MANBA, MAP2K4, MAP4K1, MAP4K5, MAPK3, MAPK8, MAPK9, MAPKAP1, MED13, MED13L, MED21, MED31, MELK, METTL18, METTL3, MFAP4, MICAL2, MIF, MIPEP, MKI67, MMP12, MMP15, MOCOS, MORF4L1, MOS, MPDU1, MPDZ, MPP3, MPV17, MRC1, MRPL18, MRPL41, MRTFB, MSANTD3, MSH2, MSH5, MT1F, MT2A, MTM1, MTR, MX2, MYBL2, MYBPH, MYC, MYH10, MYO9B, MYOD1, MYT1, N4BP2L2, NAALADL1, NAP1L3, NBN, NCF1, NCK1, NCOA6, NDUFA10, NDUFA2, NDUFB7, NEBL, NEDD9, NEFM, NEK6, NELFE, NFIB, NFIL3, NFKBIA, NFS1, NGF, NHLH1, NID1, NKTR, NKX2-1, NLE1, NME1, NOC3L, NODAL, NOTUM, NOVA2, NPPC, NPTXR, NPY1R, NR3C1, NUDT14, NUDT21, NUMB, NUP88, NUPR1, NXNL2, NXPH2, NXT2, OAZ2, ODF2, OIP5, OMP, OPRK1, OR1D2, OR4E2, OR5I1, OR7D2, OR9Q1, ORC5, OSBPL3, OTULIN, P4HB, PADI2, PAPOLA, PAPPA, PAQR8, PARD3, PAX9, PAXIP1, PCDHA13, PCLAF, PCNA, PDCD4, PDCD5, PDCD6, PDE4DIP, PDHA1, PDIA3, PDLIM4, PDPR, PDX1, PDXK, PEAK1, PERP, PEX7, PFKM, PGAM1, PGAP2, PGCKA1, PGLYRP1, PGM1, PHAX, PHB1, PIGF, PIK3R3, PLD1, PLLP, PLSCR1, PLXNB1, PLXNC1, PMP2, PMP22, PMS1, PNPLA3, POLD3, POLE2, POLE3, POLR2A, POLR2G, POT1, POU2F2, POU4F1, PPARD, PPDPF, PPFIA4, PPOX, PPP1R10, PPP1R15A, PPP1R3C, PPP1R3D, PPP3R1, PRC1, PRDX2, PRG4, PRIM2, PRKAR2B, PRKCA, PRKCG, PRMT1, PRMT2IP, PRPF4, PRPF40B, PRR15L, PRRG4, PSAT1, PSIP1, PSMA3, PSMA4, PSMB4, PSMB6, PSMD12, PSMD5, PSMD6, PTEN, PTGES3, PTGS1, PTGS2, PTHLH, PTK2, PTMA, PTPN6, PTPN7, PTPRN2, QPCT, RAB17, RAB20, RAB27B, RAB31, RAB33A, RAB35, RAB38, RAC1, RAC3, RAD51, RAD54L, RADX, RANGAP1, RAP2B, RAPGEF2, RAPGEF6, RASA1, RASGRF1, RASSF5, RBBP8, RBP1, RC3H2, RDH16, REEP5, REG3A, REG3G, RERE, REX1BD, RFC1, RFC3, RGS2, RGS7, RHEB, RHOA, RHOB, RHOBTB3, RIT1, RNF144B, RNF34, RNF41, RO60, RP2, RPL13, RPL27A, RPL37, RPL39L, RPL41, RPP40, RPS10, RPS15A, RPS20, RPS26, RPS6KB2, RRAGD, RRM1, RRM2, SACK1D, SALL1, SCRG1, SDF2L1, SEC24D, SEC31A, SEH1L, SELPLG, SERINC3, SERPINA1, SERPINA3, SERPINE1, SERPING1, SETD2, SF3A2, SF3B2, SGCE, SGPP1, SH2B1, SH3GL2, SIK1, SIK3, SINHCAF, SKA2, SLC10A5, SLC12A1, SLC12A7, SLC16A1, SLC16A3, SLC1A1, SLC22A4, SLC23A2, SLC25A20, SLC25A23, SLC25A33, SLC29A1, SLC35A1, SLC35B3, SLC38A4, SLC38A5, SLC6A14, SLC7A6OS, SLC9A1, SLC9A4, SLCO2A1, SLF2, SMAGP, SMARCA4, SMN1, SMURF2, SMYD3, SNAI3, SND1, SNRNP70, SNRPD1, SOCS2, SOHLH2, SON, SORL1, SOS1, SOX1, SOX2, SP110, SP140, SP5, SPEF2, SPRED2, SPTLC2, SRC, SRGAP1, SRGN, SRRM1, SRSF1, SRSF3, SRSF5, SRSF7, SSR1, ST14, ST8SIA4, STEAP1, STK39, STX6, STXBP6, STYXL1, SULT1E1, SYF2, SYNPO, TAB3, TACC1, TAF3, TAP1, TAP2, TBC1D30, TBL2, TCAIM, TEAD1, TERF2, TEX10, TFAM, TFB2M, TFDP1, TFRC, TGFB2, TGFBR2, TGIF1, TGM3, THBD, THPO, THRA, TIFA, TIMMDC1, TIMP2, TIMP3, TK1, TKTL1, TLE2, TLE4, TLR1, TLR3, TMCC1, TMCC3, TMCO1, TMEM14C, TMEM184C, TMEM185B, TMEM186, TMEM252, TMEM43, TMEM63A, TMEM74B, TMOD1, TMTC2, TNF, TNFAIP8, TNFRSF1A, TNFSF4, TNS3, TOMM22, TOMM7, TONSL, TP53BP1, TP53BP2, TPD52L1, TPH1, TRAF3IP3, TRAP1, TRIB3, TRIM36, TRIM47, TRIM65, TRRAP, TSC2, TSPAN12, TSPAN5, TSPAN8, TTC3, TTC39A, TUBB2A, TUBB2B, TXNRD1, TXNRD2, UBE2A, UBE2C, UBE2D1, UBE2J1, UBE2S, UBE2V2, UBE2W, UCHL5, UCK2, UGDH, UGT2B15, UHRF1, UQCRB, USF2, USP47, UTP23, VAMP1, VCAN, VDR, VEGFD, VSIR, VSTM1, VWCE, WDHD1, WDR26, WIPF2, WNT2, WNT2B, WSB2, XBP1, YBX3, YES1, ZBP1, ZBTB16, ZC3HAV1, ZFHX2, ZFP36, ZFP57, ZKSCAN1, ZKSCAN5, ZMPSTE24, ZMYM4, ZNF184, ZNF226, ZNF236, ZNF440, ZNF532, ZNF550, ZNF599

Column: ADVS-8-2101458-s013.xlsx-S_Table_8_3_GSE21032-Unnamed_100
Caption: Supporting Table 8.3  Click here for additional data file
Genes (888): AASDHPPT, ABCB1, ABCB7, ABCB8, ABL1, ABT1, ABTB2, ACAP1, ACIN1, ACTG1, ACTR2, ADAM10, ADCK2, ADCY7, ADORA1, ADORA2B, AFF4, AGAP2, AGPAT1, AGR2, AGTR2, AHNAK, AIF1L, AK1, AKAP12, AKAP7, AKAP9, AKT1, AKT1S1, ALAS1, ALDH1A3, ALDH6A1, ALPI, AMPD3, AMZ2, ANAPC10, ANAPC11, ANG, ANGPTL4, ANK3, ANLN, ANO10, ANP32B, AOX1, API5, APOBEC3G, AQP3, ARAP1, ARF1, ARHGAP12, ARHGAP35, ARK2N, ARL17A, ARRB1, ARSG, ARX, ASF1A, ASNS, ASPHD2, ASPM, ATF7, ATP1A1, ATP5F1D, ATP5MC1, ATP5PB, ATP5PF, ATP6V0E1, AUTS2, AXDND1, B3GNT4, BAALC, BAG3, BAIAP2, BAK1, BAX, BBS4, BCL11A, BCL11B, BCL2A1, BCL9, BCL9L, BEX1, BGN, BHLHE40, BLCAP, BLTP1, BLTP3A, BMF, BNIP3L, BPGM, BPIFB1, BTD, BTG1, BUB1, C16orf90, C18orf54, C1S, C1orf216, C3, C6orf15, C8A, CA2, CAD, CALB1, CALM1, CALM3, CAMP, CAPNS1, CASP8, CAT, CAV1, CBFA2T2, CBLC, CBR1, CBR4, CBX7, CCDC86, CCL23, CCL4, CCNA2, CCND1, CCNE1, CCNE2, CCNF, CCNG2, CCNL1, CCNL2, CCT5, CD24, CD302, CD9, CD93, CD99, CDC42EP4, CDC6, CDIPT, CDK2, CDK4, CDK6, CDR2, CDS1, CDT1, CEACAM6, CEMIP, CEP104, CHCHD10, CHEK2, CHKA, CHN2, CHODL, CHRNB1, CHRNB4, CHST3, CIDEC, CLCN4, CLEC2L, CLEC4D, COL11A1, COL1A1, COL1A2, COMMD8, COPZ2, COQ3, CORO1C, COX5A, COX7A1, CPN2, CPS1, CPSF7, CRADD, CRNKL1, CRX, CRYL1, CSNK1E, CSRP1, CTH, CTNNAL1, CTNNB1, CTNND2, CTSL, CTTN, CUL1, CXCL1, CXCL10, CXCL12, CXCL2, CXCL8, CXCR5, CYB5B, CYBA, CYBB, CYFIP1, CYP2U1, CYRIB, DAPK2, DBF4, DBI, DCAF15, DCAF8, DDAH1, DDIAS, DDN, DDX21, DDX28, DENND3, DGKD, DHH, DHPS, DHRS1, DHRS7, DHX29, DHX38, DHX9, DLG1, DLGAP5, DLK1, DLX4, DMD, DMKN, DNAJC6, DNAJC7, DNMT3L, DRAM2, DRD4, DSG2, DUSP1, DUSP14, DUSP16, E2F8, EDNRA, EFNA2, EGFR, EGLN3, EGR1, EIF2AK2, EIF3A, EIF4G1, ELAPOR1, ELF5, ELMO3, ELOB, ELOC, ELOVL6, ELP1, EMB, EMP1, EMP3, EN1, ENO1, ENO2, ENOSF1, ENTPD3, EPHA1, ERBB3, ERCC8, EREG, ERF, ERG28, ETS1, EVL, EXOSC10, EXOSC5, F11, F2RL1, FABP3, FABP5, FAM120AOS, FAM13A, FASTKD1, FDFT1, FGD1, FGFR2, FGFR3, FILIP1L, FKBP11, FLRT2, FLT4, FMNL2, FOLR1, FOSL2, FOXO1, FPR3, FRMD6, FRMD8, FRRS1, FZD5, GABRA4, GABRP, GADD45A, GAL, GALC, GALR3, GATA5, GDF15, GEMIN2, GGNBP2, GINS1, GJA1, GJB3, GLCCI1, GLIS3, GLRA3, GM2A, GNA14, GNAT1, GNB3, GNG12, GNRH2, GPA33, GPAA1, GPHN, GPR25, GPR33, GPT, GPX6, GRID2, GRIN2C, GRINA, GRN, GRTP1, GSDME, GSE1, GSK3B, GSTM2, GSTM3, GTF2A2, GTF2H5, GULP1, H1-0, H2AC18, H2AX, H3C11, H3C3, HAGHL, HAT1, HAUS8, HCCS, HCRTR2, HDDC3, HENMT1, HERC1, HERPUD1, HEY1, HHAT, HIVEP2, HK3, HM13, HMX2, HNRNPL, HOXA3, HOXA5, HOXA9, HOXC13, HPGDS, HSD17B11, HSP90AB1, HSPA8, HTATIP2, HTR1E, HTR2C, HYAL2, IARS2, ICA1, ICAM1, ID2, IDH1, IFI35, IFNA6, IFNB1, IFT80, IGF2R, IKBKE, IL15RA, IL1A, IL1B, IL1R2, IL1RAP, IL26, IL27RA, IL6, IL6ST, INHBA, INHBB, INHBE, INTS13, INTS6L, IQCE, IRF7, ISL2, ITGA4, ITGA5, ITGB1, ITGB1BP2, ITGB5, ITM2C, ITPK1, ITPR1, JADE3, JAG1, JPT1, JUN, KANK4, KATNA1, KCNJ16, KCNK12, KCNQ4, KCTD12, KCTD5, KDR, KIF15, KIF20B, KIF21B, KIF2A, KIF4A, KIRREL2, KIT, KLC1, KLF13, KLHL30, KLHL35, KLRB1, KNG1, KPNA2, KRT7, L3MBTL3, LAMA5, LBX2, LCMT2, LDB2, LGALS2, LHFPL2, LHX9, LIG1, LIMD2, LIMS3, LITAF, LONP1, LRRFIP2, LST1, LTA4H, MACIR, MAGEH1, MAN2B1, MAP1S, MAP2K3, MAP2K5, MAP3K8, MAP3K9, MAPK1, MAPK7, MAPK9, MAPRE1, MARCKS, MARK2, MARK4, MAST2, MATN1, MBD2, MC5R, MCHR1, MCM6, MCM7, MCRIP1, MDFI, MED23, MEF2C, MELK, METAP1, MFSD1, MGAT2, MIA2, MICU3, MKNK1, MLST8, MMRN2, MPP4, MPZL1, MRM1, MRPL3, MRPL58, MRPS11, MRPS28, MT2A, MT4, MTDH, MTERF2, MTHFD2L, MTTP, MYC, MYL12B, MYO15B, MYO1A, MYOD1, MYPN, NAXD, NBPF1, NBPF10, NCAM1, NCEH1, NCOA1, NDUFA2, NDUFA5, NDUFAB1, NDUFB8, NDUFS6, NEDD4L, NET1, NETO2, NEURL1, NFASC, NFE2L3, NFKBIA, NFYB, NME2, NMT2, NNMT, NOL6, NPEPL1, NPTN, NPY2R, NR1H3, NR4A3, NR5A2, NRBP2, NSD3, NSL1, NSMCE4A, NUBP1, NUDT12, NUP188, NUP54, NUP88, NXPE2, OAS3, ODC1, OGFOD3, OR2A12, OR6K6, OR7A10, OR9Q2, P4HA1, P4HA2, P4HTM, PAIP1, PAK4, PALMD, PANK4, PARM1, PARP1, PASK, PCDH18, PCDHB5, PCDHGA4, PCMTD1, PDE6G, PDK1, PDLIM5, PDXK, PDZD11, PECAM1, PEG3, PEX3, PGAM1, PGBD5, PGM1, PHF2, PHLDA3, PIEZO2, PIGO, PIGV, PIK3C2A, PIK3CG, PIM2, PITPNC1, PKMYT1, PLAAT4, PLCL2, PLEKHF2, PLPP3, PLS1, PLSCR3, PNLIPRP1, PODXL, POGZ, POLH, POLR2H, POLRMT, PON1, POP7, PPFIA3, PPIC, PPIH, PPP1R11, PPP1R14B, PPP1R15A, PPP1R3B, PPP1R9A, PPP2CB, PPP2R1B, PPP3CA, PREPL, PRIM1, PRKACB, PRKAR1A, PRKCI, PRKCQ, PRKCZ, PSAT1, PSEN1, PSG4, PSMA1, PSMA4, PSMA5, PSMB4, PSMB5, PSMB7, PSMC2, PSMD12, PSMD13, PSMD2, PSMD7, PSME4, PSPH, PTBP1, PTGDS, PTOV1, PTP4A3, PTPRA, PTPRC, PTPRM, PUF60, RAB18, RAB22A, RAB38, RAB3B, RABIF, RAD1, RAD54B, RAE1, RAN, RAPGEF1, RASD1, RB1CC1, RBFA, RBM10, RBM12B, RBM14, RBM7, RCN1, REEP5, RELB, RELN, RERG, RETREG1, RGN, RGS20, RHOB, RHOBTB3, RIGI, RIMBP2, RIOK3, RITA1, RMI1, RND2, RND3, RNF123, ROMO1, RORA, ROS1, RPA1, RPA2, RPAIN, RPL34, RPL36A, RPL37, RPL37A, RPLP0, RPS11, RPS16, RPS27, RPS27A, RPS6KA4, RPS6KB2, RRAGD, RRM1, RRM2, RTN4, RTP3, RWDD2B, S100A16, SAC3D1, SACK1H, SAMD15, SAMSN1, SAPCD1, SARS2, SCAP, SCGB2A2, SDC4, SDHC, SEC11C, SEMA6B, SERPINA10, SERPINC1, SERPIND1, SF3B1, SFXN4, SGCB, SGCE, SGK1, SGSH, SH3BP5, SH3KBP1, SH3RF1, SH3RF3, SHTN1, SIGLEC7, SIK3, SIRT2, SLC16A6, SLC17A7, SLC1A1, SLC25A11, SLC25A33, SLC25A36, SLC25A4, SLC26A2, SLC2A3, SLC2A5, SLC31A2, SLC35C1, SLC37A4, SLC39A11, SLC4A7, SLC75A1, SLC7A5, SLC7A8, SMAD2, SMAD7, SMAGP, SMARCA2, SMC3, SMC4, SMIM15, SMIM29, SMOX, SNRPA1, SNRPD2, SNX18, SOCS1, SOFU1, SOS1, SOX4, SPARC, SPOCK1, SPRY2, SPTBN1, SRA1, SRC, SRGAP2, SRSF1, SRSF2, SSB, ST6GALNAC2, ST8SIA3, STAP2, STK16, STMN1, STMN3, STOM, STX4, STXBP1, SUSD3, SWAP70, SYDE1, SYNE2, SYNJ2, SYNM, SYNPO, SYT11, TACC1, TAF5, TAF9, TAS2R31, TBC1D24, TBPL1, TBR1, TCF20, TCF21, TCF7L2, TECR, TEK, TEKT2, TENT5A, TERF1, TES, TESK1, TFEC, TGFB1, TGFBR1, THOC1, THOC5, TK1, TLR1, TLR4, TMED10, TMEM134, TMEM140, TMEM243, TMEM256, TMOD1, TMPO, TMPRSS6, TMSB10, TMT1A, TNC, TNFAIP3, TNFRSF10B, TNFRSF11B, TNFRSF17, TNFRSF25, TNFRSF6B, TNIK, TNNT1, TNPO3, TOP2A, TPI1, TPSB2, TRA2A, TRAPPC8, TRIM13, TRIM21, TRIM69, TRMT6, TRNP1, TRPA1, TSHR, TSPAN33, TWF1, TYMS, TYROBP, UACA, UBA52, UBALD2, UBE2C, UBTF, UBXN2A, UGT2B28, UNCX, UNG, UPP1, UQCRC1, UQCRQ, USP24, VAV1, VCAM1, VCL, VHL, VLDLR, WASHC3, WBP1L, WDHD1, WDR48, WDR76, WLS, WNT3, WSCD1, WWC1, WWP1, XAGE2, YAP1, YEATS4, YKT6, YWHAB, ZBED2, ZC3HC1, ZCCHC24, ZFPM2, ZFX, ZNF135, ZNF226, ZNF277, ZNF292, ZNF512B, ZNF516, ZNF71, ZSCAN26, ZSWIM6

Column: ADVS-8-2101458-s013.xlsx-S_Table_8_3_GSE21032-Unnamed_101
Caption: Supporting Table 8.3  Click here for additional data file
Genes (879): ABCC6, ABHD8, ACAD11, ACBD3, ACD, ACOT7, ACSL6, ACTA2, ACTG2, ACVR1B, ADARB2, ADCY9, ADNP, AEN, AFG1L, AGBL2, AGGF1, AGPAT5, AHCY, AHNAK2, AIF1, AKAP9, AKR1C1, AKT1, ALB, ALCAM, ALDH1A1, ALDH1A3, ALDOC, AMFR, ANGPT1, ANKH, ANKRA2, ANKRD1, ANKRD28, ANP32E, ANXA3, ANXA9, AP1S1, AP2A1, APBB3, ARF6, ARHGAP1, ARHGAP11B, ARHGAP21, ARHGEF1, ARHGEF12, ARHGEF2, ARIH1, ARL14EP, ARL3, ART4, ASAP1, ASB2, ATAD2, ATF2, ATG4B, ATOH8, ATP10A, ATP13A3, ATP5MC2, ATP6V0A1, ATP6V0E2, ATP9B, ATPAF2, ATRX, AURKB, AXIN2, AZU1, B3GAT3, B3GNT3, B4GALT4, BAMBI, BARD1, BASP1, BBLN, BBX, BCAT1, BCKDHA, BDH2, BEND5, BEX4, BICC1, BIK, BIRC2, BIRC5, BLK, BLOC1S5, BMP7, BNC1, BOP1, BRCA1, C1orf210, C20orf204, C4orf46, C5orf22, C9, CA1, CACHD1, CAD, CADM3, CADPS2, CALD1, CALHM6, CALM2, CALML4, CALR, CALU, CAMK4, CAMTA1, CASP3, CASP6, CBLB, CCDC51, CCL11, CCL4, CCNA1, CCNB2, CCND2, CCNH, CCNL1, CCT5, CCZ1, CD200, CD24, CD47, CD52, CD70, CD81, CD9, CDC27, CDC6, CDCA7, CDH13, CDH16, CDK1, CDK14, CDK2, CDKN2A, CEACAM1, CEBPD, CEBPG, CELA2A, CELSR1, CENPF, CENPU, CENPW, CEP290, CFD, CGRRF1, CHEK1, CHEK2, CKAP4, CKS1B, CLCA1, CLDN11, CLDN15, CLDN18, CLEC7A, CNBP, CNTROB, COCH, COL4A6, COL5A2, COPS9, COQ3, COTL1, COX7A2, COX7C, COXFA4, CPA5, CPB2, CPOX, CPQ, CPSF2, CPT1A, CRABP2, CRADD, CRLS1, CRTAM, CSAD, CSF1, CSMD3, CSN2, CSNK1G2, CSPG4, CSRP2, CTBP2, CTH, CTSD, CTSL, CTSO, CXCL9, CXCR2, CXCR4, CYBB, CYP2D6, CYP39A1, DAB2, DAP3, DBI, DCAF11, DCAF4, DCTN6, DDOST, DDX21, DDX51, DECR1, DEFA4, DEK, DEPDC1B, DHRS13, DHRS2, DLAT, DMD, DMPK, DMXL2, DNAJB12, DNAJC7, DOCK4, DOCK6, DOCK8, DPCD, DPM1, DRC3, DTD1, DUSP6, DYNLRB2, E2F8, EAPP, EBI3, ECM1, ECT2, EFNA3, EFNB2, EFR3A, EGFR, EGR2, EIF4A1, EIF4EBP1, ELANE, ELF4, ELF5, ELL2, ELOA, ELOVL6, EMILIN3, EMP1, EMP2, ENPEP, ENPP2, ENTPD1, ENTPD4, EP300, EPB41L2, EPHA3, EPHX1, EPHX4, ERCC2, ERCC6L, ESRRG, ETHE1, ETS1, EVC, EXOSC9, FABP7, FAH, FAM110B, FAM162A, FAM3C, FARP1, FARSA, FBP2, FBXO5, FCER1G, FEM1B, FEN1, FERMT2, FGD1, FGF19, FGFR1OP2, FHL1, FJX1, FMNL2, FOCAD, FOSL2, FOXO3, FOXQ1, FRMD4A, FTSJ1, FUCA1, FUS, FXR2, FZD2, GABBR1, GABRE, GADD45B, GADD45G, GALNT7, GAPDHS, GBF1, GC, GCKR, GCLC, GDF5, GFM1, GFRA4, GGA3, GH1, GIP, GLA, GLS, GLUL, GMNN, GMPS, GNAI1, GNB5, GNG11, GNG3, GNG7, GNPNAT1, GNPTAB, GNRHR, GOLM1, GOLT1A, GOPC, GPATCH4, GPC1, GPC5, GPD2, GPNMB, GPR12, GPR183, GPR50, GPR84, GRHL2, GRIN2D, GRK2, GSDMB, GSPT1, GSTM3, GSTO1, GTPBP4, GTSE1, GUCY1B1, GXYLT1, GYS2, H2AC17, H2AC20, H3C4, H3C6, H3C7, H3C8, HADH, HAMP, HAS2, HBEGF, HCK, HDAC1, HDAC3, HEG1, HGF, HILPDA, HLA-E, HMGB2, HMMR, HNRNPU, HOGA1, HOXC5, HOXC8, HOXD13, HP1BP3, HPCAL1, HRAS, HS2ST1, HSD17B1, HSD17B12, HSP90AA1, HSP90B1, HSPA1A, HSPA1B, HTR1F, IDH3A, IDI1, IER5, IER5L, IFFO2, IFI27, IFIT1, IFIT2, IFNA7, IFNG, IFT74, IGF2, IGFBP5, IKBKG, IL17RE, IL19, IL1RAP, IL2RA, IL32, IL33R, IL6, IL7R, ILF3, INCENP, ING1, INKA1, INO80B, INPP5A, INSR, INTS12, IPO8, IQGAP1, IRF7, IRS2, ISCA1, ISCU, ISG15, ISG20L2, ISLR, ITGA2B, ITGA9, JKAMP, JPH3, JUP, KANK1, KBTBD12, KCNAB3, KCNE4, KCTD5, KDM5B, KIF15, KIF23, KIF2C, KLF13, KLF2, KLHDC3, KLHL3, KREMEN2, KRT10, KRT13, KRT71, KRT81, KSR1, KYNU, LAMA3, LAMC2, LBH, LDHA, LDHB, LDLR, LGALS3, LIG1, LILRA2, LIMS3, LNP1, LPAR4, LPCAT3, LPL, LRP5, LRRC8C, LY6E, LYRM2, LYST, MACO1, MAD2L1BP, MAN2B2, MAOA, MAP3K14, MAP3K7, MAPK1, MAPK10, MAPK11, MARCKSL1, MAX, MBTD1, MCF2L, MCM2, MCM4, MCM5, MCM6, MCM7, MDK, MDM2, MDN1, MED17, MEIS2, MFF, MFSD12, MFSD2A, MGP, MICB, MID1, MID1IP1, MLH1, MLST8, MLXIP, MMP11, MND1, MRPL16, MRPL23, MRPL24, MRPL50, MRTO4, MSMP, MT-ND6, MTCH1, MTDH, MTHFD2L, MTMR1, MTMR10, MTNR1A, MVD, MYBL1, MYC, MYH10, MYH14, MYO5B, MYO6, NAA11, NANS, NAP1L1, NARS1, NCK2, NCLN, NCOA4, NDUFA9, NEDD4, NEDD8, NEK4, NEO1, NETO2, NFKBIA, NGF, NIPSNAP3B, NMD3, NMI, NNAT, NPTX2, NPY, NPY5R, NR1D2, NR2E1, NR2F2, NR5A1, NRBF2, NRBP2, NRCAM, NRP1, NSMCE2, NUCB1, NUDT4, OAT, OCLN, OGDH, OPN3, OR11G2, OR1S2, OR7D4, OR7E24, P2RX7, PABPN1, PACSIN2, PAG1, PAK2, PALD1, PAM, PARD3, PARM1, PARP1, PBXIP1, PCBP4, PCDH11X, PCDH18, PCLAF, PDCD6, PDE1A, PDE4DIP, PDE8A, PDGFB, PDHA1, PDLIM4, PDS5A, PDZK1, PEMT, PFKFB1, PFKFB3, PGPEP1, PHKG1, PID1, PIGA, PIK3C2B, PIMREG, PLAUR, PLCD1, PLD3, PLEKHB2, PLEKHF1, PLG, PLK4, PMAIP1, PMP22, PNRC1, POF1B, POLR2D, POLR2I, POSTN, PPAT, PPIL2, PPP1R15A, PPP1R3A, PPP2R1B, PPP3CA, PPP3CB, PRAMEF12, PRELP, PRIM1, PRKAR2B, PROS1, PRPF6, PSAP, PSCA, PSMA2, PSMA5, PSMA6, PSMB6, PSMB8, PSMD8, PSME1, PTEN, PTER, PTF1A, PTGDR, PTK7, PTPN22, PTPRD, PTPRF, PTPRR, PXDC1, QNG1, QRFP, RAB11A, RAB27A, RAB30, RAB31, RAB3D, RAB5A, RAC1, RAD51AP1, RAD52, RAI14, RALA, RAP1A, RASA1, RASGRF2, RBBP9, RBPMS, RCC1, RCVRN, REG3A, RGS1, RGS7, RHOBTB1, RHOG, RIF1, RIOK3, RIPK2, RND1, RNF157, RNMT, RNPC3, RNPS1, RPL21, RPL38, RPLP0, RPS12, RPS17, RPS27A, RPS6KA1, RPS6KA3, RRP12, RRP9, RSBN1, RUNX1, RXFP1, RXRA, S100A9, S100P, SAC3D1, SAMD3, SAR1B, SARDH, SASH3, SCARA3, SCEL, SCG5, SCO2, SDC1, SDHB, SEMA3B, SERBP1, SESTD1, SF3B3, SFPQ, SGPL1, SHC1, SHCBP1, SHISA3, SHMT1, SHMT2, SHROOM4, SIGLEC15, SIRPA, SIX4, SLC12A6, SLC16A4, SLC16A8, SLC25A10, SLC25A23, SLC25A30, SLC25A46, SLC35B3, SLC35F2, SLC38A1, SLC39A14, SLC4A8, SLC5A2, SLC67A1, SLC6A20, SLC7A1, SLC7A8, SLF2, SMAD6, SMAD7, SMC3, SMG7, SMYD3, SNAP23, SNRNP27, SNRPD3, SNRPE, SNU13, SNX5, SOAT1, SOD1, SORL1, SORT1, SOX4, SPAM1, SPARC, SPCS2, SPIC, SPRED2, SREBF1, SRPK2, SRPRB, SRSF1, SRSF2, SRSF3, SRSF7, SSBP1, ST14, STAU2, STK11, STK39, SVIL, SYT1, TAB1, TAF6, TAF9B, TAGLN2, TAPBP, TBCB, TCF7, TCFL5, TEAD1, TEF, TEX264, TFDP1, TFPI, TGM2, TIMP3, TJAP1, TLE5, TLR2, TMED10, TMEM177, TMOD1, TNFAIP8, TNFRSF10B, TNFRSF12A, TNIP1, TNNI3, TNNT1, TNPO1, TNPO2, TNRC6B, TOM1L1, TOMM70, TOP2A, TP53INP2, TPM1, TPX2, TRAF6, TRAFD1, TRAPPC4, TREM2, TRIB2, TRIM23, TRIM32, TRIM54, TRIM7, TRIP4, TRPC1, TSHZ2, TSNAXIP1, TSPAN6, TSPAN8, TSPYL1, TSPYL2, TSR3, TTC17, TTK, TUBB2A, TYMP, TYROBP, U2SURP, UBE2B, UBE2D4, UBE2L6, UBL4A, UCK2, UGT1A10, UGT2B28, UHRF1, UQCRC2, URI1, USP43, USP6, VAMP2, VAV3, VCAM1, VGLL1, VHL, VPS39, VSIG10, VWA5A, WASL, WDR11, WEE1, WFDC2, WNT10A, WNT16, WNT5A, WNT7A, WWC1, XBP1, XPC, YBX1, YWHAE, YWHAZ, ZBED1, ZBED3, ZFP36, ZFP36L1, ZG16B, ZNF146, ZNF219, ZNF227, ZNF266, ZNF274, ZNF286A, ZNF367, ZNF593, ZNF789, ZNF85, ZWILCH, ZXDB
